Paper: PMC5611399
Source: Rummagene, which extracts columns of genes from supplementary tables. Genes are given as human symbols even where the study used another organism, and not in the table's order.

Column: table_1.xlsx-Sheet1-Within_gene
Caption: Click here for additional data file
Genes (26): ARHGEF4, BNC2, CALM2, CCR9, CDH13, CDH23, CNBD1, CTNNA3, GRID1, KIF26B, MIPOL1, MRPL13, MTBP, NPAS3, RORB, SIX2, SLC25A21, SORL1, SPATA16, TAB2, TDG, TMEM132D, TULP3, WRAP73, ZCWPW1, ZKSCAN1
